Gene lists read by software from the paper's tables and supplementary files (Rummagene). Names were converted to human gene symbols, whatever the organism studied; row order is not kept.

Genes (5): BRD2, CMAS, CS, IMMT, PODXL
Column: 12859_2019_Article_2833.nxml--Dataset

Paper: PMC6584521
